Paper: PMC7424538
Source: Rummagene, which extracts columns of genes from supplementary tables. Genes are given as human symbols even where the study used another organism, and not in the table's order.

Column: v1.xml-Table_2-Unnamed_0
Genes (7): ARID1A CDKN2A KRAS SMAD4 RNF43 TP53 PTPRT
